Source: Rummagene, which extracts columns of genes from supplementary tables. Genes are given as human symbols even where the study used another organism, and not in the table's order.

Genes (557): SLC35F3 LPA BLTP1 GUCY2C LPCAT2 CFI ARSD UGT2B10 FBLN2 ATP6V0A4 ADGB KRI1 MT-CYB LAMC1 AOX1 MT-ND5 BAHCC1 DNAH14 STAC ADAM21 SLCO1A2 ZDBF2 ANKRD36C RIOK1 FRG2C CIZ1 ZC3H3 AHRR SGCA MAB21L4 PIEZO1 SPTLC2 MINK1 EYA4 ZNF136 HEATR5A GPA33 KIR3DL3 SACS SLA2 ZNF677 ESRP2 CELF6 FBLN1 SYNE1 PTPRO PRSS3 ZNF33A NDST2 ZNF484 SLC7A3 KRTAP4-7 FAM181A ZFYVE26 ZNF90 DNAH7 RP1L1 GTF2IRD1 RELN SEL1L3 RNASE2 KLF5 PNKP UBQLN3 CTBP2 ABHD11 LAMB3 EIF4E2 MUC16 LMF2 PCDHB15 PHACTR3 RDH16 CRNN RNF168 ADCY5 KSR1 BCL9 WDR90 CFTR SLC25A4 ITGA1 CNBD2 SDK1 OR1L1 ALDOB POLR3B IHH TUBB8 IRX1 TMEM176B NLRP3 CASP8 CCDC17 ZFR2 PLEKHG1 PITRM1 STOML1 PTPDC1 INSIG1 CEP170B AXIN2 DNAH8 OVOL2 YTHDC2 KRTAP4-5 RCCD1 PLIN3 NYAP1 MAST2 IGSF10 ANK3 RBMX2 RBBP9 SDCCAG8 MDH1B PCDH17 CHD1 HGFAC NEBL ARAP3 MT-ND1 SPINK5 UBE2F SHROOM1 TNC SCAF1 ILK SVIL PACS1 ZNF304 CHD6 APOBEC3G BLTP2 PBX3 CAMSAP2 ZNF679 ANKRD12 NLE1 PAEP ARHGEF38 NF1 KDM5B LSM14A TBCD SFSWAP ZGRF1 RAPGEF3 AKR7A3 SETX MAP3K10 ZNF850 RHPN1 METAP1 MORC1 PCSK6 IGF2R ALG9 EXOC3L1 CLC CORO1B MCM2 SLFN13 FSCN1 PTCD3 SLC44A4 CAP2 HNRNPH1 MUC4 AKAP9 ARHGEF40 MYO16 SPATA1 IMPG2 TMEM131L PLK2 MUC21 IFT172 NLRC3 ZIC5 NXPE2 STPG2 SPTBN2 ZNF451 HABP2 CLTCL1 SCYL3 HYDIN HJV TBCCD1 LUZP4 ZNF99 MUSK UNC45B WAS FFAR3 LRRK2 TFCP2L1 CBX3 CD163L1 TANC2 TOP1MT COA8 LPL MUC5AC DRC5 ZNF862 MDC1 AHSG ADAM20 KCNMB3 FAT2 ZNF141 ACACB PLEKHH1 KMO CTDSP2 OR10R2 RYR1 CARM1 RC3H2 ADAMTSL2 NHSL1 OBSCN LRTM3 ABCF3 VCAN TEDDM1 CDC27 ENAH HSD17B3 CFAP43 DENND4C LIMA1 DUOX1 IL2RB CCDC97 TSKS MTPAP HOOK2 CRB2 ZNF638 RRP8 ADAMTSL1 ZFPM1 ZNF469 PTGS1 ESPL1 CCNB3 PHLPP1 ADCY10 ZNF560 HILPDA UBE4A HAPLN2 PASK ACSL4 SACK1H ANKFN1 LPXN EML6 MPZL1 OR5T1 FCRL4 RAB11FIP4 HRNR CORO1C STRA6 CHIT1 FRMPD2 ABHD12B PCSK4 COL6A3 SLC12A7 GRIA4 PKDREJ TP63 TSPAN14 MUC2 NOC3L METTL26 CCDC120 DNAH17 ADAP1 CD109 KLHL36 AKAP12 TRRAP PCYT1A WWP2 TBX5 PPFIA3 HLA-DMB NOS1 FAT4 ART5 AIMP1 TPTE2 SH3TC1 BRD4 CCDC88C EYS LRRK1 VWA5B1 PRKRA MUC5B SYNJ2 GPRC5C CDKN2A TNRC18 PKD1L2 MED25 CCKAR ATP1A2 PIEZO2 KBTBD11 TUBA8 ELMO1 RANBP3L CENPE ANKLE2 ADGRF5 ZNF573 NKX6-2 OR5C1 COA1 SAMD8 ATF7IP2 PIWIL3 CEP55 COL17A1 GAB1 ITPR1 PXDNL PSD2 CCDC40 RECQL5 MAMDC4 NRAP SLC1A1 MON1B FES MUC6 COL6A5 NEB P4HA2 HLA-DRB1 LAMC2 ITSN2 SLC22A3 SDF2L1 KMT2B PLXNA4 CDC14A NANOS1 THBD SLC2A4RG ADH6 FCSK RIOK2 SDR42E1 VWF CA12 TSC2 PIKFYVE SOX30 IGSF3 ZNF680 DCAF5 FAT3 ESRP1 MUC22 FMN1 KLHL6 OR1C1 PIP5K1B CIITA MASP1 SYNPO RUSF1 ACSM4 MUC3A IQCC PRRC2B PRDM9 CDYL XRN1 NLRP12 PLEKHG6 MYO7B RTN4R TRIM72 DNASE1L3 EFCAB8 TTI1 ATRX ASH1L FNDC1 SLC4A9 ERN2 SPATA6 UNC93A ADCY2 TYRO3 MST1 KMT5A TEAD4 NUAK2 KRTAP1-3 ZNF296 TP53 MEIS3 ACOT13 TRIP12 FANCD2 RBMXL2 LRRC43 SCAF11 SPATA31F1 TEKT4 FRAS1 DHX33 BIRC6 MT-ND3 PRMT5 HOXA3 TMPRSS2 SEC14L5 SHOC1 DSP TPM1 CXorf66 ZFPM2 DNM2 FLT3 IKZF1 XPO5 CACNA1A DYNC1H1 LATS1 ADAMTS19 ZNF148 MLIP GREB1L AHNAK NIBAN3 DACH1 SPAG17 LAYN PNLDC1 MTCH2 DDX54 UNC13C AHDC1 PDE1B DNAH2 ZBTB21 HMCN1 TMEM132D SIPA1L1 ZNF717 FAT1 MYO1A ASPRV1 ZNF462 SMARCA4 PROM1 DGLUCY APOB NRXN1 ZNF227 LDLR FLG PKD1L1 CHD8 WIF1 FDFT1 MT-ND4 EXT2 CPSF1 KIR2DL4 MPZL2 PAN3 ERCC4 GOLGA3 FRMD7 OR7C2 FREM3 CREBZF TNRC6A PADI2 KIAA1671 GRK1 PPFIA2 BTNL8 NPC1L1 GPR142 CASR BLM PLXNA1 TET3 VAV3 SURF6 CELF2 OSBPL7 ZNF846 TFR2 RFPL2 TPGS1 NCKIPSD SERPINB3 EIF3F ANKRD46 KIAA1217 VCF2 EPPK1 SLC4A11 ABCC1 PPARA PDIA4 FSIP2 TAOK3 LGALS12 SLFN11 IGSF9B DCBLD2 EVC2 ATP11B MXRA5 MRPL28 KRTAP13-2 CSMD2 KRTAP5-7 MT-ATP6 H2AJ EVI5L RRBP1 TEKT5 IQGAP1 PLEC SLC39A8 TNFRSF17 ETFDH PIGM NRBP2 C2CD3 RSAD2 ZNF471 MITF CAAP1 TRIM10 MADCAM1 C7orf25 CLIC6 CNTNAP5 TENT5C CDH22
Column: 13046_2019_1066_MOESM1_ESM.xlsx-BE-2C-Gene_Symbol
Caption: NB cell lines used in this study were analyzed for their genetic features (Table **1**)  Whole exome sequencing of neuroblastoma cells. (XLSX 439 kb)

Genes (305): FBXO15 ZNF280B KDM6B HRNR CAPN9 TXNRD1 GPATCH2 MYCBP2 ANKRD36C CX3CL1 CEP350 P4HTM CNTN2 RP1L1 MX2 PPP4R4 NEB ZFPM1 AKAP6 MCM2 ADGRV1 TTN MUS81 NPR1 TCFL5 AMER2 ZNF385C ARHGEF1 KIF13B NEDD4L ST8SIA6 FSIP1 PASK MAPK7 MFSD8 POLQ MAGEA11 MYT1L CSPG4 ARHGAP33 CES5A MYO15A ZNF814 IQGAP2 ADAM8 MUC6 ZNF346 ZNF763 CYP7B1 ABCA7 GALNT17 NLK LRP1B ABTB3 BPIFB1 APOB TJP2 PCBP4 KCNK16 RNF145 AGBL5 CD96 ATXN7 RALGAPB ZNF681 CIBAR1 AHCTF1 BRCA1 ECD DPP7 SLFN11 MTCH2 RNASEL ELL PRKD2 SQSTM1 ZNF563 EDC4 DHRS1 MED14 PUF60 ARHGAP31 ZNF764 CAPN3 KIR3DL2 MED23 KRTAP1-3 KIF26B PCNT ARSD VCX3B PIEZO1 COL5A1 ANKRD30A CRB1 STARD9 TIGD3 WDR19 ALOX12B NOX4 UBE2D1 OR2M5 SFMBT1 SEZ6L CD83 NLGN2 BASP1 HIVEP3 ANKRD26 SV2C SPTAN1 ZNF70 CHST4 CEP128 WDR27 CDC27 CCBE1 SLC12A4 PRB4 NHSL2 TFF3 PRR14L ZP1 SEC31A MYH3 RERE GAMT FANCD2 MT-CYB MTR ASL SLC5A1 PTK2B OR5D14 ZDHHC13 WWP1 GNA14 DST ARID4A MUC16 PPP2R5B MTMR12 RTL9 TCIRG1 ZNF573 ZNF777 LIPA MT-ND4 ABO STARD8 ANKRD18B HYDIN ACTBL2 NEDD9 AHNAK KMT5A NTRK3 CSMD1 MPHOSPH9 SPEG NSRP1 TRAPPC10 PCK2 OR6X1 BTBD10 DYSF GSAP ARID1B CYP27C1 ESPN ZNF544 PRAMEF17 NRAS VAX1 CCDC154 MT-ATP6 RAET1G KNG1 SETX DNAJA3 KRTAP4-8 TEKT4 MUC5AC LRSAM1 ASH1L CEP250 SLC60A2 RPL27A C1orf141 PREX1 EFCAB13 B3GNT9 CTDSP2 FRG2C DDX60 IL34 BPI SI TBCEL OR51G1 SPHKAP ITIH2 LCTL PADI6 KIR3DL3 S1PR3 KRTAP4-7 PSMD13 NHSL3 LAMC2 NLRP4 USP53 MUC22 MRPS27 RORC ERCC2 APBA2 MYH13 AFAP1 HABP2 LIMA1 VPS72 ABTB2 ABHD13 GOLGA6L2 DNAH9 LEMD3 CPE KIR2DL4 MUC2 ADCY3 TOR4A ROBO4 MUC3A PDZD2 EXPH5 DDX20 SETBP1 HROB MTERF1 WIPI1 CEP290 SYNE1 FRAS1 TMEM119 CUL9 OR2M7 APBB3 INHBA SUPT6H MRGPRF GOLGB1 ATN1 KIR3DL1 APC2 ERRFI1 CEL MT-CO3 FOXR1 OR4F15 LRRC15 AGAP2 USHBP1 ZNF717 NOTCH2 CCER2 SLC36A4 PPL CDHR1 CX3CR1 NCKAP5 ABCC3 PTPRJ POC1B DHRS9 AJUBA HS1BP3 FAT2 PRSS3 KCNH6 NAPSA VCF2 NPHP4 DDN PTGR3 MUC17 DNAH5 AOAH SERPINC1 ADAM10 OGFOD3 ZNF141 APOBR FGF19 FKBP9 RECQL5 SLC6A1 TIMM44 TMEM247 SMYD4 CTBP2 MTPAP KSR2 BRAT1 IGSF3
Column: 13046_2019_1066_MOESM1_ESM.xlsx-CHP212-Gene_Symbol
Caption: NB cell lines used in this study were analyzed for their genetic features (Table **1**)  Whole exome sequencing of neuroblastoma cells. (XLSX 439 kb)

Genes (359): ZNF471 HLA-DRB5 ARHGEF18 RFX5 CLMN SKIDA1 TMEM247 CILP AHR OR7A17 COL28A1 COG4 DNAH3 RNF41 ZC3H3 ZC3H18 WDFY3 FREM2 KIR3DL3 NLRP7 PPFIBP2 ALK MTMR2 MUC21 MUC16 ANXA11 GOLGA6L2 FGG SEC16A CTTNBP2 OTOGL ZNF337 ZNF141 TINAG VPS18 SYNJ1 KIF27 EIF3B KIR3DL1 CABP2 KIF13B INTS1 RRH RASAL1 B3GNT7 ADAMTSL2 SCN7A SORBS1 SRA1 POLM LIMCH1 ST3GAL6 PAPPA2 HDLBP CDC42EP1 NXPE4 ARRDC1 PRR12 RP1 ATP8B3 SCNN1D MUC5AC CLPX ZNF827 PCNT CLEC10A PSTK LSM14A CILP2 CIMIP1 PRKD3 PCSK9 TAF2 ZNF717 RYR1 OXR1 LAMB4 SPATA2 HSD17B6 NOC3L STAB2 VWA2 MUC2 HELZ2 SHOC2 ARHGEF37 TAS2R41 OR3A3 CDC27 PABPC1 FCRL6 PTBP1 DCLRE1A ZSWIM8 GSTA5 SZT2 POM121L2 KCNC1 OTUD4 DCAF10 RBM28 SULT1C3 LRRN4 PAPSS2 KIAA1549 ATAD2 AXDND1 MT-CYB NES LRRC34 NR2F6 USF3 TYRO3 FARP2 KRTAP5-7 ASB15 EHBP1L1 FOXL2NB ZNF19 ALX4 ATP2C2 MYOM3 HDAC8 SLC8A1 MRPL4 PPRC1 AOC3 HIP1R OGDHL KIF18A PMS2 ZNF609 SLC39A12 NEGR1 CEMIP RP1L1 RRP36 ADGRV1 TSHZ1 ARLN BNC1 SACK1B CHCHD4 GNGT1 BBC3 MUC6 IARS1 CDK5RAP3 SLC6A18 SERTAD1 BBX DDHD2 WDR17 CTDSP2 LRRC73 MUC4 DDX60 KDR DNAH11 RPS6KA2 ZBTB43 EYS ZZZ3 KMT5A FRG2C SLC6A5 TENT4B BRSK1 GLI2 TET3 NEB STMN2 LMBR1 TMUB2 CCDC141 ATP7B ARSL MFHAS1 ITPRIPL1 HELQ CPE SACS SEMA3A ZNF519 ABCC10 TICAM1 ZNF419 ENTPD6 GRIN3B DSTYK GLB1L3 CACNA1H NIPAL2 PRR30 NOL6 FAM47A ZNF584 DDC SLC29A4 ABCD4 IFT172 OSR1 MT-ND4 MUC3A CAPN9 CCDC92 MPG SENP7 LIN28A CTBP2 DYNLT2B NLRC5 BCL9L LRP1 ARHGAP29 PES1 BRCA2 COL4A5 CDAN1 PLEKHH1 WDR64 IGSF3 ZFYVE26 SUPT3H FBXO41 TXNDC2 ODF2L PRB4 HDAC10 EHHADH CEP295 CHP1 KLHL12 ACTR3B ZNF425 ADH1C ZDHHC2 APAF1 ZNF233 CD101 TECPR2 MTCH2 ALG11 MT-ATP6 RALGAPA1 FAM186B ARMH4 CROCC DGKI CWH43 NECAB3 HYDIN CRYBA1 CLIP1 YLPM1 TPCN1 GRM5 MPO MIA2 ETNK2 CREB3L2 MTA2 TCEA3 SVEP1 MALRD1 PCSK6 RPL14 TEAD3 GSAP KRT19 BRAT1 MYH4 TEKT4 TRAPPC10 RANBP17 ZNF91 ABCA2 ZFPL1 KIR2DL4 ITGB3 USP33 ZFP3 COL9A1 ZFYVE28 UMODL1 GYS2 PPP1R12C DOCK6 ZFPM1 CATSPERB MTDH GUCA1A LRRC31 PCK2 TCERG1L RYR3 KRTAP4-7 THSD4 OR2L13 ERVMER34-1 FKBP7 SLC16A11 PDE4DIP ABCG8 ZNF805 RPF1 VPS54 CREB3L3 ANK2 FIG4 TTN SP140L MKNK1 PMP22 ZNF599 MYH2 IRF4 KDM4C CEP250 ATP13A5 VCF2 LRP5 GCNT4 CD40 TSC22D1 PCDHB7 ZFC3H1 GPR83 PKP3 LSM6 TBC1D2B OR51I1 LARP6 ITGA6 MTHFD1 TNRC18 DGKQ NCOA6 FAM20A KRT4 MUC5B SERPINB8 MYH14 C16orf96 NUB1 KIR3DL2 ZNF704 ASH1L ZFP69B RNF212B ACSM2A SCGB1D2 DUSP15 MAPK7 SLC38A1 OR51G1 PVR FSCN2 ZFHX3
Column: 13046_2019_1066_MOESM1_ESM.xlsx-CLB-GA-Gene_Symbol
Caption: NB cell lines used in this study were analyzed for their genetic features (Table **1**)  Whole exome sequencing of neuroblastoma cells. (XLSX 439 kb)

Genes (400): YTHDF1 ICE1 URB1 FSIP2 SH3TC1 SLC6A7 CACNB1 TGM3 TLR7 MT-ND1 RAPGEF6 DICER1 MT-ND2 SLCO4C1 PATZ1 HYDIN USF3 NHSL1 TSBP1 PARM1 CORO2A HAUS8 CTTNBP2NL APAF1 KRT6A MAP1B PATL1 FUZ VSX1 PARP10 GPATCH2 BAG4 CLDN18 NAA16 OR5AC2 APOL1 PKHD1L1 OBSCN CYP2E1 PTPRC RANBP2 GLYATL2 SOCS5 MKI67 FANCA CACNA1B DNAH2 ADAMTS14 SLAMF9 GRIA4 ZNF19 XKRX CYP11A1 WDR24 ZNF362 ITGA11 S100A13 CDYL2 DUSP15 FBXO40 PPP1R26 ZKSCAN7 ZFP62 ZFP69 HPN PHF21B MAS1L SRA1 TPRA1 PTPRD CTBP2 ARHGDIA RASSF3 TCF20 TACO1 NEK4 PACS1 SP1 SLIT3 SKIDA1 RASSF8 ZNF578 MUC6 RPUSD4 MAST4 SBF1 MSL2 MAP7D1 SH3BP2 VARS1 SLC2A14 TMEM144 FAM124B YTHDC1 ABCC3 APOL6 ZFPM1 KIR3DL1 THOC1 GPC2 NDN L3MBTL1 FLG PCM1 NSD3 IGSF3 FAP DHRS2 DAB2 TEX11 DUSP1 PPM1B NAV2 PHKG1 SLK CARNS1 CLIC5 FBXW5 SIGLEC16 ARHGAP40 FOXO3 KRTAP5-7 SERINC4 IGFN1 DMTF1 MYH3 LRRFIP1 TRIM66 GRIN3A EPN3 CNOT12 ARID3A NPC2 NLRP1 MTCH2 ADNP2 ADAD1 KIR2DL4 ZNF189 MAF CAD FMNL2 KRTAP4-5 ZFP30 CNGA4 SIMC1 MPST TGM4 URB2 DGKK ERMARD CRIM1 AMPD3 RP1L1 ZIC5 PALD1 SACK1B ZNF208 MTPAP ANKRD36C ELN IMPDH1 DEPTOR ADAMTSL2 COL11A1 ASB10 KRTAP5-10 CALCOCO1 DAPK1 EPHA6 MMS22L AP5M1 DNAH3 SLC39A10 MUC4 ARHGEF19 ZNF418 DOP1B NCOA6 MALRD1 KIAA0319 KLK14 XDH JPH1 TLR2 KREMEN1 CAPN12 SPATA18 KLK15 GNAT2 BMAL2 TP53BP2 RNASEL C2CD5 SLC38A4 NTRK2 SNX13 GOLGA6L2 CHD9 MAGEL2 CDC27 UNC13C NID2 RAB3GAP2 IGHMBP2 RXFP3 DNAH6 SIPA1L2 BCLAF1 KMT2D CACHD1 HSPG2 ARHGAP33 AADAC SPEG DNAH8 FRG2C CTDSP2 PRDM8 MYL12A ZNF717 CD101 CHD6 JCAD L1TD1 MT-CYB BFSP2 ATP10A STK40 TIPARP DNAH7 SEC13 TYRO3 IQCB1 KIR3DL3 ARHGEF4 TMEM190 SNAPC2 AICDA ELAPOR2 PKIB SLC2A2 ANKRD11 KMT2C ESX1 TEKT4 TBC1D1 SPIDR CCDC50 ADAM33 ZSCAN16 NUB1 SALL2 NOS3 ANKRD44 UBR4 GNGT2 ALK SLC35A4 ADAM8 PDE6A MRTFA MUC21 PIP OR10A3 ALPK3 FBXL3 AGER ELL C3AR1 EFHB ATP6V0D1 ZNF682 CDC42BPB PPP1R9A IGSF1 INPP5J VWA5B2 DHX16 RNF213 KRAS MUC5AC MYO7B ARFGAP1 NOS1 PNISR DMPK KIAA1671 TULP4 MANF PMEL FREM1 ZMYND8 ANGPT1 PTPN13 NOTCH4 FAM47A KATNBL1 NCCRP1 SPACA7 MID2 SUCLA2 CLPB ZNF14 HEATR5A HPS6 SLC10A4 RABL6 OR5B2 RYR1 PHC3 COL1A1 PIEZO1 SYCP2L VCF2 DCAF4 RICTOR MMRN1 DNAH17 ECPAS PTK6 ATN1 RHNO1 TRIM48 GSDMD MADCAM1 CFH ZSWIM6 ITPKB KRTAP4-7 HECTD1 TRIOBP TTN HAS2 LTBP3 OR5AK2 SCN3B KIR3DL2 NOX1 NFRKB MYBPC1 FAM161A CDH23 COL18A1 MUC3A ALG12 SSX5 MALT1 SPATC1L PPP2R5E MYCBPAP NEDD9 ZDHHC8 NOTCH2 MUC1 MPHOSPH8 UNC5D KIF21A DDX59 PRRG1 DCHS1 HOXB3 CLEC1A ACTBL2 PLEC MUC16 ADGRE2 APPL1 TMEM247 NUP214 ROS1 MRPL13 MYH8 MT-ATP6 GPR20 DNAH10 ZCCHC9 OR1I1 ITPRID2 MACF1 FLT4 ZNF141 KASH5 MRGPRX2 PM20D1 GBP2 GSAP ZNF572 KMT5A CGN ARFGEF2 MROH2B MT-ND4 DIS3L2 MT-CO1 CELSR1 NUP42 PGLYRP2 TRIM50 HRCT1
Column: 13046_2019_1066_MOESM1_ESM.xlsx-LAN6-Gene_Symbol
Caption: NB cell lines used in this study were analyzed for their genetic features (Table **1**)  Whole exome sequencing of neuroblastoma cells. (XLSX 439 kb)

Genes (389): ITGAX CCDC158 HERC6 SLC36A1 CC2D1B MT-CO2 BAIAP2L2 FRG1 SLC45A3 GGT1 HOXB3 AGRN COL17A1 RASA3 DOCK4 MYBBP1A EPS8L1 FLNB GPM6A PABPC1 DSP OR2B2 NIBAN3 TNXB DYNC2I2 UROC1 PRSS3 TBC1D16 HYDIN DACH2 C7 DPF2 KRTAP1-3 GRIN2C CPSF3 TBC1D12 MUC2 PGRMC2 CENPF KRT7 NPAP1 SLFN13 CYBRD1 DENND4C MACROD2 ABCD4 PPP6R2 HDC FAT3 PODN MTCH2 FBN1 DEPDC1 CYP4F11 MUC4 ELOVL7 VWA2 IFT74 VAV3 ZRANB3 HADHA ALOX15B TTLL11 PMS1 MT-ND2 LAD1 TMEM156 TELO2 SH3BP1 KIF13B NADK PIGH ERAL1 ZNF141 GLS COL14A1 IVL MT-ATP6 EIF4G1 ELL VCF2 MST1R TNN ATP8B1 MTMR12 WDFY3 LRP5 TSLIG2 WNK3 AGBL4 MDGA1 CDC27 RANBP6 GRIN3B PNPLA8 EXOSC4 AICDA PLIN4 AKAP11 SLC4A2 QRICH2 DDO ANKAR MUC5AC COMMD10 THSD7A ZNF783 ATP13A3 MADCAM1 LRTM3 OGFRL1 OR52N1 MUC16 DEFB119 TUBGCP2 TTC6 NPHP4 ZNF518B STARD9 SZT2 MAPK8IP2 ZNF678 HCAR1 RAB37 EPHA6 LARP1B IFNAR2 PHYKPL PNMT ROBO2 RPTN TTN COL11A1 PALLD PTK6 ADHFE1 MCC TRAK1 DTX3L PLCH2 EEPD1 MUC3A THBD MUC6 CEACAM18 PLVAP PRDM14 ARPP21 RETSAT INSL5 RPAP1 NUMA1 CACNA1S KRTAP5-7 MYH1 CCL22 GTF3C1 GCAT ASTN1 KLK7 KRTAP16-1 TRIM7 HEXD OR2W3 RBM24 NR1H4 CSDE1 FOXQ1 OR2A5 GPRC6A HSPA12B DHTKD1 HHEX CDC45 CYP4V2 FGF2 CCDC71 KDM4E RAD52 IL6R RUVBL2 CELSR1 SLIT1 PI4KA CACNA1B SKIC2 BDP1 PRTN3 MARCHF8 LCE1C TRPM2 IQUB KMT5A KCTD17 INPP5F SETMAR MYLK PDS5A NLRP9 FRG2C ZNF407 TEP1 OAS2 MINDY3 ARFGAP2 PENK PABPC3 ASIC3 TMC6 CACNA1D APC2 TNR PDGFC NBAS PIK3C3 PRB4 TMEM63B MUC12 ZNF605 SCAP BRINP1 IARS2 MPHOSPH10 PRKRA MICAL3 EGR1 DIAPH3 HLA-DRB1 NOTCH2 SLC2A4RG CABIN1 TTYH2 TCHH TTK COL6A3 UNKL DYM SRA1 RECQL5 EPB41L4A NSD3 GC MARCHF4 TMC3 ACSM2A FAAP100 TMPRSS9 PEX3 ULK1 RBM25 LTBP2 HGS PPM1J SBF1 NOC3L MT-CYB ERCC6 GBP4 CTBP2 GPR4 FBXW10B DHRS2 HDAC5 MOGAT2 CYP4F12 APOC1 BBS5 GPR63 CTDSP2 GH2 TREX2 PARD3B PIEZO2 ZFPM1 METTL8 ICE1 AP1G2 OR4K5 ROPN1 ABTB2 U2AF2 IGSF3 FTO CLCA4 PCDHB13 CEP192 GOLGA6L2 TTLL6 SPACA1 MAP1B ZNF479 ABCC3 HLA-DQA2 PTBP3 CEL RICTOR NACAD MUC21 ECE2 PMS2 DDX60 ADGRL1 ACAP3 NF1 TTC28 ESPL1 MT-ND4 ZP1 ZNF45 SAMD14 OR52B2 NINL OCSTAMP COG1 ZIM3 VWA5B2 NOTCH1 FIP1L1 ETNK2 RHPN2 ZNF28 A2ML1 RNF213 CR1L DNAH7 ADD3 GNPDA2 PACRG RMDN2 TIGD5 RP1L1 CCDC148 SLC29A4 ADAMTS6 DCT PHF12 STOX2 ZNF577 IRS2 MKI67 BARD1 NPNT GATA3 PPARA NRN1L ZNF717 TMEM25 MAST4 VPS51 SUMF2 ACTR8 BCL6B VSX1 OR8H3 ZBTB44 AKR1C3 NLRP13 FLG KIR2DL4 ANPEP JAKMIP3 THRB SORD ODF2L PELI2 CDK18 ALDH1L1 KATNIP ITK HNF1B FAT1 PHOX2B POMGNT2 ARSD ABAT RELT ZXDC HIP1R ARAP3 ASPM YME1L1 STAB1 DNAH14 HTATSF1 PBX1 THSD4 ZNF532 GPATCH1 PALD1
Column: 13046_2019_1066_MOESM1_ESM.xlsx-NBL-S-Gene_Symbol
Caption: NB cell lines used in this study were analyzed for their genetic features (Table **1**)  Whole exome sequencing of neuroblastoma cells. (XLSX 439 kb)

Genes (713): OR10W1 DIAPH3 CDC42EP1 KIFAP3 ZNF232 HSPG2 TTN MT3 MFSD2A WDR19 ZFYVE16 MUC16 CCDC97 TSEN2 FAM193A PPP1R3A FZD6 SDK1 DPF1 MT-ND1 SIPA1L2 OR2T11 ZNF707 LRRK1 ZNF713 WDR81 PLXDC1 SLC27A3 LRRC45 MYO15A CELSR3 C16orf95 CFI PSMG2 MAP2K3 ADAM8 MUC3A PLEKHG2 MDM2 PARVB IGFALS GPX1 TMPRSS7 PCARE TRH SIRT1 NCOA3 ARSD LAMB3 ALDH1L1 HAGH CXCL12 FDFT1 ADAM12 DNM3 BFSP2 ZNF585B RAD54B VWA5B1 ANKRD36C KHDC1L GLP2R CTSO CGNL1 EXOC4 LRP1B ADAM20 TAF1D ASPG GJB6 PABPC3 MUC20 OR7D4 ARFGEF1 KRTAP5-7 KIRREL1 TMF1 AP5B1 SMURF2 THSD7A COL4A3 USP38 MFHAS1 SI TRAPPC9 DPP10 LIAT1 ZNF264 PCDH20 BICD1 COQ2 ARHGEF17 TIMELESS DDOST SIGLEC11 SVEP1 KCNK13 CSF2RB PRDM16 ROS1 CLCA1 ALDH2 TP53 SULT4A1 SLIT1 MT-ND2 POLRMT FBXO8 ATP7A TMC5 ZNF717 OVCH1 YTHDF1 MIIP SLC1A1 GPR161 CRTC3 SLC36A4 TRERF1 VAT1 FRAS1 PGAM2 NOTCH2 TMPRSS6 LGALS3 ANKFY1 NFE2L1 EFNB3 MROH9 OR2T4 UTRN SCNN1D CFH NBPF3 ADAMTS3 AACS EP400 GRIN3B CELF3 LYPD4 LRIT3 ATR ZNF365 KRTAP5-10 FER1L6 RPTN DPYSL3 CCDC157 HK3 PRB4 SORCS2 MUC2 DLG5 SLC30A5 PDS5B DRC11 PSG8 NDST4 ZBTB7C RPAP1 APOB SEL1L3 UGT3A2 SLC9A7 KRT84 CC2D1A FAP ZNF670 CEMIP2 KRTAP4-6 EIF2AK1 ADAMTS12 CIROZ CCNT1 SPEF2 DLL4 PLD3 GUCY1A2 PTPRD NUP210L PLIN5 TMEM190 BMP5 TBC1D10B CEP290 VAV2 SLC5A1 KIAA2012 FRG2C ZNF16 FRMPD1 CCNI EVPL PGAM1 MUC6 CEP295 ERBB4 TRMT5 VCF2 TECPR1 MTUS1 WDFY4 RIF1 CLDN14 SIGLEC16 MTPAP LEMD2 ZNF669 PALD1 PKD1L2 SPOCK1 RYR3 GALNS RBM33 MYH6 KCNK5 DYNC2I1 SWT1 PARG NCOR2 IGFN1 AMPD1 SECISBP2L ACAN ZDHHC3 ZKSCAN2 ZNF366 SLCO6A1 SLCO5A1 CCSER2 ZDBF2 YKT6 TRMT1 DHDH CCDC186 SETDB1 JCAD AFTPH OR5T2 GSX2 PROX1 SAMD7 TMX4 PREX2 ADH1C TSKS NSRP1 ITGAM TLX3 TARS2 ZBTB38 IQCH VCPIP1 OR1D2 PEPD MGST1 MZF1 LSAMP INTS2 GAK LPIN1 OR52A1 PTCH2 OR11H6 MUC5AC HLA-DOA RPP40 PTGS1 KRTAP1-3 LSM11 OSMR OR8K5 CPLX3 MCM9 SWAP70 UBASH3A DAGLA ZNF875 EPYC TET3 MT-ND6 ELP2 CCDC18 COL5A2 CYP4A11 LTBP4 COQ7 PINK1 ITGB4 IRF5 OR10Z1 CCDC126 LAMA5 MUC17 ZNF254 PHC1 CRYBG3 FLG2 PDCD11 CEACAM8 ANGPT4 CLEC6A NEO1 KDM4B NRXN1 FTCD STK17B GPR148 TRIM33 CDH8 GJB2 HEYL ZC3H18 MTUS2 AFAP1L1 PCYOX1 SPTA1 NTF4 SLC35F4 HYDIN MMP27 SLC2A11 PRSS23 PEX16 LRRC7 ARHGEF25 EGLN1 RAB19 OTOF VAX1 HRNR MUC4 FAT4 ALOXE3 GPATCH1 BMP1 NTRK3 ISM2 TRIM42 MCTP1 NHERF2 SSUH2 CPXCR1 RAB42 AICDA CA12 KMT2C SNX33 MT-ATP6 PCNT OR9A4 KLK2 RPL14 OR2G6 MAGEA8 ARMCX4 PKDCC BNC2 PHC3 HAUS6 L1TD1 TBCK COL7A1 PRB3 BRWD1 ZNF479 PPP1R12C KRTAP4-7 TENM4 HPS3 GATA6 SEMA4B KRT31 NF2 OBSCN OR52N5 DNAH14 KCNRG ZNF638 DPYS ZNRF3 DSPP MT-CO1 DHRS7B MCEMP1 MAOA WDR41 FGFR1 DNAH8 SPTB ZNF469 KRTAP4-5 MT-ND3 ATN1 FCRLA BLM NUP210 KLHL11 PSG2 MYO9B ANKRD30B PIWIL4 ACTL7A GOLGA3 CDK16 DHX34 FAM228A TNIP3 PLD1 PPFIBP1 KCNG4 PAX6 SLC9A9 MLIP SLC25A45 GFM1 PXDN PMS2 IREB2 LETM2 KCNA10 NSD2 BRAT1 PTPN5 CCDC134 CHD9 RUFY1 MYL7 AKAP6 VPS13A PTBP3 BZW2 FAM20C NLRP3 NWD1 PSKH2 AMT UNC13B IVNS1ABP BANP TBL3 TICRR ATP1B2 AAGAB DNAH2 CDH24 ADAMTSL4 P2RX2 LPIN3 AFAP1L2 IQSEC1 CEP41 FAM161A MT-CYB ALG10B ADH4 PLCE1 ZBED8L KMT2A TCF25 CSMD3 COL1A1 OLFML2B PUS7 UBE2S ST6GALNAC5 RD3 PALB2 CFTR GP9 OR4N2 PRRC2A LRRIQ1 ZNF223 PTCD3 KIR3DL3 ESYT2 POLE KRT12 OR1G1 ABHD3 EVC ATP8B1 IFT74 CAV2 SRA1 CD300LG BSN TOPBP1 TMEM201 MAP3K13 IL10RB KCNN4 KIAA0825 DSP ACOT4 ABCA8 METTL15 OR14C36 PAX1 LAD1 SLC7A13 PTPN13 TMEM184A ADGRG1 GUCY2C PSG6 ABCC2 MMP1 CRYBG1 ZFPM1 CLCF1 PRSS3 LGALS3BP MINAR1 OS9 MT-ND5 MYO18A GPR149 VWF TTLL6 TEX15 ACTR3 RASSF4 VPS13C POLA1 INSM1 SNX6 ERICH3 BARHL2 TUBA3E TINF2 KRT72 TRIM16 KIF20B DUSP11 PCDH15 CCDC86 DAPK1 LRPPRC MED13L C3 TYRO3 KLC2 PRSS57 SLFN5 OR11L1 ABCA5 FSCB SEL1L2 PAPPA2 ZP3 ABCA13 CCDC60 SLC23A3 TRAF5 CACNA1E MAP1A RRP7A KRT3 VSX1 RAPGEF1 IGSF3 B3GNT7 TUBGCP2 DYNLRB2 SLFN12 TLN1 FBRSL1 STPG3 MEGF10 MAPT GRIN2A COL5A1 ERMAP COL12A1 ZNF786 PEX2 ESCO2 DCDC1 CBX2 ECHDC3 SEC14L3 MAST4 GARIN3 DCHS1 REXO1 CTBP2 COL11A1 TAF5L UBA5 BMP2K MUC5B F3 ADAM28 RABL6 COX7B2 WSB1 ABCC4 WRN RP1L1 DCLK3 RASGEF1B NLRP10 NEK1 SLC16A8 SLC22A12 HOXA3 LRRN2 ZNF320 STRIP2 ZNF141 NGF KRTAP4-11 CFAP52 C19orf18 KRT71 MELTF SCGB1D1 GALNT15 LRTM3 MT-ND4 CSPP1 ODF4 YY1AP1 CYP2B6 STOML1 ST8SIA5 RNF215 C1QTNF6 MYO1F ZNF285 ABCA9 DHX29 FERMT3 MYH14 TCHH SALL2 NRXN2 RNF151 GRM6 KIAA1671 WNK2 DNAH3 CYTIP KIAA1328 JARID2 ZSWIM8 RYR1 SACK1F LONP1 VAPA KLC3 FRMPD4 LIG4 CEP68 IFNL3 ZNF43 MIA3 HRCT1 CYP19A1 UGT2B7 SBNO2 YTHDF3 OR2M7 MRGPRX4 BRINP2 GPR37L1 NENF TNS2 MMP8 AGAP2 CEP162 ADAMTS15 MEPE BTBD8 AGXT2 CCDC40 AHDC1 AADACL3 CEACAM3 TPTE2 ERCC6 SAMD15 DDX6 ZNF792 KRT75 TDRD15 DNAH11 DLGAP5 TIAM1 F5 MYBPHL PABPN1L ZEB1 EIF3A RGS14 AHNAK ADCY10 CCDC51 CDC27 ASH1L THUMPD2 GSAP OCIAD2 CDYL2 ENAM GAS2L2 ZNF57 MUC22 RTN1 CDH2 IGSF10
Column: 13046_2019_1066_MOESM1_ESM.xlsx-NGP-Gene_Symbol
Caption: NB cell lines used in this study were analyzed for their genetic features (Table **1**)  Whole exome sequencing of neuroblastoma cells. (XLSX 439 kb)

Genes (406): SAMD11 CYP19A1 ZNF544 SLC12A3 PABPC1 CYP4V2 UBN2 TMEM51 GLCE MYH13 ATN1 ABCC9 OR52E6 PLXNA1 ERICH3 NUB1 FAM186A FAM193A BIRC6 COL3A1 HRNR GUCY2C IGSF1 NXPH3 NCDN LCE1A CILP2 CD44 CLSTN2 LAYN SLC30A5 TLR4 DEGS1 PSKH1 LMO1 FSTL4 GABRG2 CTBP2 PLAAT1 COL8A2 AP5Z1 LSM14A APPL2 MUC2 ABI3BP CCS NRG2 REDIC1 C8B IARS1 MUC4 ZNF281 DOP1B MTPAP FBXO40 CASZ1 SLC2A6 AGL SHPRH APOH SCAMP2 OGFR XRN2 GCNT4 FANCC PRLH KLHDC2 SEC24A SCNN1A KIAA1549 ADGRF4 MAP3K13 SLC4A9 HSPG2 SALL3 MAN1B1 WNT5B CD96 SQSTM1 SHH SMPDL3A TOP6BL RPL14 KRT6C SLC26A11 CTDSP2 CHST15 LYN P2RX3 MALT1 MTO1 MCTS1 LCK TNF FRMPD2 RECQL5 TECPR2 LAMB3 ZSWIM5 KIAA1671 USHBP1 ALPG INO80 FAM194C DYTN ACSM2A AEBP2 SPATS2 TRPM7 OR13J1 IGSF9 GALNT7 ZNF717 ADAMTSL2 CSDE1 KIR3DL3 MT-ATP6 HOXB8 ZWINT IL31RA ANKRD62 SLC6A14 PXDN RASAL1 PEX1 MT-ND1 DEPDC7 MYO15A RCC1 EMSY ABCA13 MADCAM1 VWA8 JAKMIP2 HYDIN ITIH3 MIER1 ECT2L PRR14L MUC6 N4BP1 RP1L1 OR1E2 NCKAP5 MRPL3 ADGRE1 IGFN1 CD200R1 UCN3 ANKRD13A ZFPM1 PIWIL3 LIPG SCNN1G SLC17A9 RTP5 ROBO4 PPL BRD1 METTL4 GPC2 URB1 OR51L1 CD1B FARP2 ADH6 COL25A1 NBEAL1 DOT1L B4GALNT3 RARS2 CHD7 CACNA1H OBSCN HPS5 CACYBP NSMCE1 ZNF215 PRDM1 MUC5B STOX1 FNDC7 NUFIP2 LGALS13 ACSM4 SULT1B1 ZNF318 MAP3K2 TRAF2 SH3TC2 VSX1 ADAD2 SCGB2A2 IGSF3 PHAX SAMHD1 HLA-DRB1 ASCL2 FRMD4B MT-CYB CYP2B6 NADSYN1 ADAMTS1 NAPA WDCP MEAK7 SH3RF3 GOLGA2 BMP10 BAZ1A KIDINS220 ROR2 ACTR5 PRKG2 UBR1 FLG WDR35 ANGPT4 IQCN MISP CDC27 PCNT PABPC3 VCF2 NUP98 SPATA31C1 MTR MCF2L2 KCNJ8 SEMA3D MYBPHL THNSL2 LEO1 GOLGA6L2 CFAP43 NSFL1C TBC1D32 UBE3B DENND2C JARID2 SIK2 SACK1A TET2 SAXO6 TNC NCOA7 PROB1 KRTAP5-10 SIMC1 ZSWIM3 AIFM3 OR2T1 HAPLN3 GSG1 GP2 TCF20 GRIK1 UTP20 KIAA2012 KLHL35 ADAMTS19 MAP3K4 OR51F2 PHF21A LRTM3 KCNJ12 KIAA0753 MUC21 ZNF384 ASIC2 TIGD7 ST14 UROC1 DOCK4 MUC3A NKD1 SLC9B2 CENPU PHC3 LAMA4 CACNA1B OR13C4 BCAS3 ACTN2 SLC4A1AP FAM47A TENM2 ZNF557 ZNF692 CADPS MT-ND4 CDC42 FBN3 KRTAP5-7 SLFN11 OR1C1 DET1 ZNF141 MUC5AC RAB3IP ARHGEF4 PLXNA2 IFNL3 WDR81 RBM15B KIF27 CRIM1 RPL3L ELAPOR2 MT-CO2 NUP35 FRG2C SALL1 MUC16 MSX2 VSIG10L MT-ND6 CMKLR2 TTC27 NPHS1 KNG1 KCNH6 NAT10 CC2D2B COIL AFAP1 PUS7L CDC20B OR2L13 BRCA1 CABIN1 GLYATL2 MED30 TP53 SGO1 IGF1R PYCR1 PENK TNFSF13B MRPL19 FANCD2 KRTAP1-3 NPSR1 PRKRA INPP5B EP300 LDLRAD3 ZFP69 FAABTP RXFP2 GIMAP8 KMT5A GRM4 SLMAP MPP3 DMBT1 PMS2 SRA1 ABCE1 CXCL12 DEFA6 MT-ND3 ITLN2 SPOPL NDRG3 PARP15 CSF1 TADA1 SCN7A CCDC54 MT-CO1 CCDC149 NUBPL MTUS1 PLEKHM1 FBXW10 SWT1 GIPC3 TBL3 KRTAP5-1 SNX13 NOBOX MT-ND5 VEPH1 GPT KHSRP PFKFB2 CHTF18 MDN1 PLA2R1 KIAA0319 COL5A2 MAT1A BBS10 RASGEF1A RBP3 RPRD2 KDM4E HRCT1 POLE2 NWD1 ZC3H7A UNC13C CCDC24 CLOCK MYO1G
Column: 13046_2019_1066_MOESM1_ESM.xlsx-SK-N-DZ-Gene_Symbol
Caption: NB cell lines used in this study were analyzed for their genetic features (Table **1**)  Whole exome sequencing of neuroblastoma cells. (XLSX 439 kb)

Genes (352): PABPC1 ANKLE1 ADCY8 PRB4 ANPEP ASB5 HRNR PTK7 PLCG1 VNN1 FUBP3 INTS1 SMARCA4 HMCN1 TCOF1 BCAR1 DNAI1 SMYD4 FMO3 GPRC6A KIF6 KRTAP5-10 ADARB2 ELL NPAS2 SACS CD93 ZNF141 TXLNG GREB1L MALT1 GPR137 OR2H1 GOLGA3 DQX1 NSMAF KCNT1 PTPRH TIAM1 MYH13 GSE1 OMA1 EGLN1 CYP26B1 FFAR2 ABCC8 FAM47A ALK KSR2 SPATC1 HADH LIMA1 RSPH6A SPRY4 HYDIN MUC4 FAHD2A KRTAP4-7 DSCAML1 TOP6BL OLAH ANKRD36C TMX2 CA7 DGKB OR51A4 DYNLRB2 VCF2 EXOC6 TCP11L2 MUC3A MUC12 CASP10 GP5 PSMA8 RECQL5 TENT5D CES3 FAM241A ZFPM1 POU2F2 KRTAP4-8 CCDC9 KIAA1671 ALDH4A1 PCDH9 FGD4 TARS1 DYNC2H1 ZNF605 KMT2C LAMB1 KRTAP1-3 CUL7 MTERF2 MCM2 DNAH3 PLA2G2A UBR2 SCN5A PAPPA MYO16 SORBS2 WDR41 OR52N4 GLIS1 GABRE PCDHB15 ARMCX4 VWF TBCD INTS10 CLPB NOS1AP GOLGA6L2 THG1L GPAT3 SAE1 ANKRD34C COG6 MUC2 ADAMTS14 MSX2 VWA8 VPS13C PKHD1L1 HCAR1 FLII HCN4 MT-ATP6 MT-CYB CIBAR2 SPTBN2 TRAFD1 PLEKHH1 A2M ZNF385B HDAC7 ZNF526 PIEZO1 OR6Y1 AXIN1 ASAP3 ATP9A UNC93A IRAG1 MCM3AP CPS1 GLTPD2 MT3 NOTCH2 MYO6 SYT12 DNAH2 MAP1A CDC27 COX10 SHANK2 NBN MIER2 AVPR2 PGK2 PKD1 PRDM2 CTBP2 DSG3 AKNA TBP MUC5AC GZMB ATP6V1F ZNF717 MAST4 MMP1 AP5B1 DCPS GAK TUBAL3 PTPN21 ADCK5 GDF2 ZNF136 ZNF513 SETDB1 ATOSA TNS1 EMILIN3 ZNF516 KAT6A FHL2 PLEC VPS8 MUC22 ELAPOR2 SOX17 LRRC30 NUGGC CCDC138 RNF212 CBX2 MYBPC3 CTDSP2 CRYBG3 NOXRED1 LAMA1 MPL TEKT4 TSLIG3A KMT5A LPIN1 DBH MUC21 KDM3B MTCH2 ABCC3 KIR3DL3 SPATA31F1 TMEM187 ZDHHC13 KIAA1217 PTPRU HOXD9 THAP9 MUC17 MIA3 RP1L1 RBM10 LRBA CNKSR1 LRTM3 CRTC1 RIC8A RPL3L ADAMTS9 JUND CFTR CACNA1C TRIM11 KIF1A FRG2C ARHGAP33 MGAT5B CLEC16A KRT76 DHRS2 PHF24 LRRFIP1 OR1L4 LRRK1 TULP1 IL36RN GJB5 AGBL1 PPP2R3A PCSK4 NRCAM LCE4A CROCC ELK3 TSPAN3 MYO18B ADH1C CUBN CBFA2T2 ATG2A FRAS1 MED13 ASB10 ESX1 CAGE1 SCN2A PCDH19 RINT1 ABCC11 NSUN5 ADAMTSL2 PTPMT1 SLC38A5 SRA1 PKN3 DNAAF10 SPTBN1 DNAH8 TMEM52B LFNG MT-ND4 LLGL1 TRAK1 IGSF3 MEGF8 ACSM2A QRICH2 SAXO2 ZNF391 ZFP57 CYP7A1 PRSS3 CLEC7A SATB2 RAB11FIP2 ANK3 KATNAL1 APOBR DARS2 IRAK3 SALL3 SLAMF6 PDZRN4 RWDD2B COL4A3 GPRIN3 UMODL1 IL24 ARSD MYBL1 SPOPL GARIN5B ZNF469 GBP7 MAMDC4 ST8SIA2 POLE QRFPR SP140 CDK5RAP2 ATN1 COL16A1 AGRN SZT2 CIBAR1 MUC16 CHRNA2 ITGBL1 PNMA3 MACO1 DENND11 CASKIN1 HEATR1 LMBRD2 MYT1 MUC6 KDM3A PPT1 FFAR3 ZNF551 ZNF814 USP29 MGAT4B TMF1 BUD13 ZSCAN29 EPS8L1
Column: 13046_2019_1066_MOESM1_ESM.xlsx-SK-N-SH-Gene_Symbol
Caption: NB cell lines used in this study were analyzed for their genetic features (Table **1**)  Whole exome sequencing of neuroblastoma cells. (XLSX 439 kb)

Paper: PMC6373164
